Source: Rummagene, which extracts columns of genes from supplementary tables. Genes are given as human symbols even where the study used another organism, and not in the table's order.

Genes (11): PPARD, NR1I2, TPO, SLC5A5, PPARG, DIO2, TTR, DIO3, TRHR, DIO1, TSHR
Column: es1c07762.nxml--MIE
Caption: the “general toxicity models” (Table S2) and to the others as the “thyroid-specific models” (**Tables 2**)  Performance of Thyroid-Specific Conformal Prediction Models with Significance Level (SL) of 0.01, 0.1, and 0.25. nAp, nIAp, nBp, and nEp—Number of Compounds Predicted as “Active”, “Inactive”, “Both”, and “Empty” in the Validation Set; TPR—True Positive Rate; FPR—False Positive Rate; TDR(A, B)—True Discovery Rate for “Active” and “Both” Regions; NPV—Negative Predictive ValuemodelTRHRTSHR agonistTSHR antagonistDIO1DIO2DIO3NISTPOTTRTRß agonistTRß antagonist

Genes (7): DIO3, DIO1, TRHR, SLC5A5, DIO2, TTR, TPO
Column: es1c07762.nxml--Unnamed_0

Paper: PMC9228062
